Source: Rummagene, which extracts columns of genes from supplementary tables. Genes are given as human symbols even where the study used another organism, and not in the table's order.

Genes (16): CARM1, DOT1L, EZH1, EZH2, KMT5A, KMT5B, KMT5C, NSD2, PRMT1, PRMT3, PRMT5, PRMT6, SETD2, SETD7, SMYD2, SMYD3
Column: fchem-06-00057.nxml--Targets
Caption: regulated by dynamic interplay between histone methyltransferases (HMTs) and demethyltransferases (HDMTs) (Martin and Zhang, **2**)  The HMTs inhibitors derived based on virtual screening or high throughput screeningPRMT1PRMT3PRMT4PRMT5PRMT6DOT1LSUV420H1SUV420H2SMYD2SMYD3GLPG9aNSD2SETD2SETD7SETD8EZH1EZH2

Paper: PMC5857607
